Gene lists read by software from the paper's tables and supplementary files (Rummagene). Names were converted to human gene symbols, whatever the organism studied; row order is not kept.

Genes (2372): JRKL, ZNF408, DCLK3, PDPN, PLEKHG3, OR8J3, RP1, SLC6A18, TRMT10A, PIP4P2, CCDC157, CSNK1G2, ATXN2, GNB2, IFNA21, RPL8, IRF2, NQO1, TM4SF5, NOL9, RUSC1, TUBB6, ANKRD55, RIOK2, RNH1, HSH2D, PLPBP, ATOX1, HSCB, MT1HL1, WIF1, ADIRF, ELAVL2, SETX, RPL27, STAT4, FOXD4L3, CCDC191, DDX11, SPTLC1, ERICH5, MCFD2, ASAP1, PCDH11Y, NLRP9, STXBP5L, SUPV3L1, SHLD2, LYZL1, CELA1, RASL12, SLCO4A1, TFE3, VXN, CALML5, ATIC, PCDHB4, SLC8A1, AUTS2, PRY, TMC1, RPL21, ANPEP, EXOSC8, PPIL2, BLZF1, PRNP, ELP3, AIM2, COL3A1, CRYBA1, CENPO, HLCS, ENTR1, DMTF1, PRR20A, RPS8, HSPB8, RPS11, ST6GALNAC1, SYN1, ABCA10, NISCH, SBF2, TMEM79, NAGS, EDF1, LMNB1, USP17L18, SMG7, RNF214, DNTT, PRPS2, CPS1, CTTNBP2NL, FABP9, CDC23, ZNF705A, CGB2, RNASE11, LCE1C, OR9Q1, EWSR1, DNAJC11, LCE6A, TRIM43, GOSR2, CFL2, METTL27, RAPGEF6, CNKSR1, ZC3H11D, FN1, IL12RB1, H2BC21, FBXL13, PBX4, UBD, TSSC4, UTP11, TPM1, VASH2, PPDPF, SAP18, ELMOD1, BIVM, GH2, EIF4G1, MT1F, LILRB2, MAPK3, FABP12, SP140L, TNS4, ZNF223, HPS6, TRMT112, TTC12, UNC50, NLGN2, RRAGA, ABCC11, PTS, APBB2, CEP19, PRX, ASL, ATP4B, KLHL15, ARFGAP2, CDC20B, ERCC3, DDX1, RABL6, HBEGF, GAB2, SPINT3, GADD45A, PCDHB15, ENO1, FLNC, NAGK, DDX5, CTNNB1, TSPY8, GBP3, FRMPD2, GPI, PKNOX2, ADAM10, RIPPLY2, PCDHA4, EIF5AL1, ESX1, UBQLNL, OMG, EFHC1, EXOC4, POU3F2, PRDM6, MPHOSPH10, CLCN5, TMEM183A, ACOX3, ERAP2, SPINT1, HIPK1, OSM, ZNF708, OR51E2, MRPS34, RPS27, MRRF, SLC25A30, TPRX1, ZSCAN31, OR51A7, SEC14L2, XYLT1, MED14, HAS3, ACADVL, RHO, HDIP1, ATP5MGL, TPM4, MCM10, BCO1, LMO7, ZNF778, PSAP, ORC6, CPAMD8, UCMA, ZBTB10, EGR3, F10, POLR2H, ZNF154, KRTAP19-8, RBMY1D, KIF20B, UBASH3B, GIMAP8, THAP11, CST9L, MRAP2, CD5, NDUFS4, PSME2, OR2L3, USP54, NUCKS1, FOLR3, FASTKD3, ESAM, NGFR, SERPINB11, PARM1, LOC124900286, COQ10A, FNBP4, MRPL40, TUBAL3, MZB1, SMPD1, GPR143, RPL7A, SOS1, ZNF691, CNN2, ZSWIM1, OCA2, GPX7, BAZ2A, TRIM23, NIPAL4, LENG8, OR51A2, ARAP3, TGM4, ENC1, VAMP2, CR2, FANCM, NUTM2A, SERPINB4, PADI3, THOC2, SMARCC1, LARP1, PPP1CA, CLEC18B, NDUFAF5, GNA14, ADI1, UPK1B, PAF1, SIX4, SLC2A7, GBP1, ZDHHC7, INPP4A, OR7D4, MAPK11, SPATA7, MTMR8, APPBP2, ZNF547, NPRL2, RPL31, BCO2, BMP3, FEZ2, MTSS1, NIPSNAP1, CBY2, SLC46A1, MYF6, PDE6G, LRP6, C21orf58, TMEM54, ARAF, WHAMM, SUMF2, ZSCAN32, GSTK1, NXF1, CCDC186, TNNC1, TENT5A, PTH, KRTAP1-1, CASQ1, DEFB108B, SPEN, COL18A1, UNC119, KRTAP19-6, ACOT8, MANBA, TNFAIP6, PHF2, CCDC92, ZNF443, SIRPB2, TIMM21, ADAMTSL2, STARD10, SRGAP1, MTG1, APOO, MAGEA1, CDK5R1, AMHR2, IGFL4, NSD1, CEACAM1, TMEM26, HSP90AB1, PELI2, SRSF4, ADNP2, OLR1, KRTAP9-2, GLTP, SPAG11B, EBNA1BP2, NXT1, NOMO3, LAPTM5, SOD1, COX6B2, FRMPD1, HSD17B2, ANKRD44, RBL1, ZFYVE1, DYRK1B, CIB2, ZNG1E, MLNR, OLFML3, SMS, TEKTIP1, SLITRK3, TRIM77, SAP130, GJA9, ADORA2B, SNRPA1, MLPH, PCDHB11, RAD50, URI1, SCGB3A2, PROSER3, DEPDC1, ACSF3, OPRD1, CRX, TYW2, R3HDM4, RPLP0, UQCRC1, PRPF39, OLFML2B, PRDM14, SEL1L3, SPC25, ZHX1-C8orf76, ZNF628, GAPDH, ERCC6, PRPS1, OR4K1, BBS12, MTMR4, NLRC4, REEP6, H1-3, OR10P1, SLCO2A1, RFX3, PRPF3, OGA, SLC25A38, ARHGEF16, PUM2, LCE1B, TLCD1, BST2, RTL9, SLC71A2, C2orf78, GPC2, YPEL5, PDGFD, OMP, CIB4, OR56A4, DSC3, VEGFC, TNPO2, KDM6A, ZNF30, PEMT, ACTR6, CTAGE15, ZNF705B, TOP1, ATG9B, INTS10, HSPB6, EP300, POGZ, PMCH, FCAMR, RNF146, PTPN22, HES2, LAMP5, IGFBP2, SLBP, IL33, SMCO1, UBA52, SPRR3, CCDC174, LOXHD1, TRPV5, PLAU, GARIN1B, NOLC1, ATG2B, CCDC81, CHRFAM7A, RNF227, CSK, COQ4, WFDC2, MYOF, PANX1, BEND3, IKZF5, RUFY1, AGA, ZNF484, GORAB, RELL1, B4GALNT3, CDH22, PGLYRP4, FOXI1, UNG, C16orf96, CTSF, TCEAL4, TASP1, OR56A1, RBM12, PLCB2, MATN2, ZNF782, ZDHHC18, NOVA1, AGAP5, STARD8, RIPOR1, PATL2, IL38, ATAD5, ZNF112, RPS9, TMCC2, ZNF585A, FXYD1, TRMT1, AMBRA1, DEFB112, FHIP2B, PCBP4, TRIM15, TRPC6, CFHR3, PCBP3, KLK3, EARS2, CALHM4, HSD17B3, DLL3, PRAC1, CCDC125, UTP14C, UQCC4, PHF3, UNC93B1, RNASEH2C, VSIG1, EEF2, SCIMP, ERICH1, SLC68A1, RTL8C, NLRP2, RGS21, OCSTAMP, OR2T8, FRY, ICA1L, OR4P4, WSB2, GSN, PSG6, TMEM234, CKS1B, LCN1, ZSCAN25, BCAM, EIF1B, COL1A2, PREX1, PRR19, POU2AF1, FBXO4, CDK5RAP2, STK16, PKDREJ, KCNH4, TENM1, KDM1A, PATZ1, FSD1L, LRIT2, SEC61B, PIWIL1, UTP25, ZNF793, SOX4, TBC1D10B, RNF25, OR10A2, HNRNPR, AGR3, PPP6R3, GOLGA8N, KLK4, HSP90AA1, GOLM1, OR2W1, RBM27, SLC10A3, EIF4G2, GPR82, UBA1, S100A4, TMPRSS11B, IRX5, CDR2, RPL18, KLF6, MTCH2, KRT79, UCHL3, POU6F2, SLC35A1, ZNF423, KRTAP4-12, FAP, ZDHHC9, GPR18, OR5AR1, NDUFAF2, TGIF2-RAB5IF, RCAN2, FMO4, CAPSL, PLXNB2, GSK3A, CASK, SHISA9, PIGX, ZMIZ1, SLC35A2, ZIM2, GP2, MRPS24, FILIP1L, UBTD2, TYW1, MYOM2, TSSK2, MRM3, HSD17B6, PEBP1, SMCO2, PPY, OR51I2, IPO4, PRMT5, ZNF354A, CLK4, SLC17A9, WDR1, LIPH, RFC2, L3MBTL2, PBX3, SCN3B, OR4D11, ANTXR1, OLAH, PDZK1, IVL, IQCF2, PODXL, CTSE, SH3BP4, DLST, HUWE1, RETREG2, IDH2, MLXIP, CD53, LRRC58, OR8A1, SNTB2, DENND6B, NUP50, SKIL, RBMY1A1, FAT3, LILRA2, ZNF34, DDIT3, COPZ2, OR2M2, INO80B, BFSP2, STOML2, OR4A16, PCED1A, CDIPT, DUSP6, AGL, GCFC2, OR4D5, PCDHB5, NME5, SLC7A7, FAM89A, LRRC4C, OSBP, SMARCA4, KRTAP5-3, SEC63, PRODH2, SRRM2, ANKRD18B, WDFY1, KRT7, NACAD, ADIG, NUP210L, RPL22, PPIA, UBE2B, EPC1, NT5E, ALOX12, TBC1D25, OR52H1, CCR6, TGM6, MAP2K3, CTSL, UGT2B11, USP25, ZPBP, SLC4A11, HNF1A, CITED2, PIWIL3, ARL4A, ZC3H11A, GLUL, SCGB2A1, RRAS, KRTAP10-6, C1orf162, MAP10, H2AZ1, FBXO47, GLB1, ZNF526, TRIP4, NKX2-5, NDRG1, TRPC1, MAGOH, INTS5, INVS, ODAM, TUBB, BCAR1, EEF1A1, PCP2, ASNSD1, ISG15, DPT, CASP6, CD2, FBXO46, TG, LAD1, BAK1, SATB2, CLRN1, FAM161A, ESYT1, GRK4, TRPS1, BTBD19, ANO1, B4GALT2, EN1, PHLDB2, GOLGA8B, LMTK3, PGK2, PPP1R14D, LYPD2, ARHGEF35, KCNA7, OR1L6, LGALS8, PAN2, CCNA1, RILPL1, MAP3K7CL, MBD6, MAL, STXBP2, OTOP1, PLA2G2A, PPP1R14B, OSR1, FRMPD3, SLC10A2, C1QTNF2, KPNA2, OGT, FAH, LOXL2, ETV2, DESI1, CPA2, CMIP, KRTAP16-1, MTX1, CDH26, SPRR2B, GNS, AGT, RALGDS, UNC13A, PTPN9, ANKRD49, VSNL1, NXNL1, HTR3A, PRSS53, SPACA5, SLC38A6, C12orf56, PLAGL1, LDHA, PSMA6, SMOC2, GEMIN7, MAPKAPK2, MMP11, DNAJC13, ADD3, SLC5A5, MYH11, OR5I1, SLC23A2, RPL4, GNAT2, TEX44, RAB37, CASP4, DCUN1D3, DGCR6, CPXM2, DRAP1, PTH1R, EMILIN3, CKAP5, POMT1, RBM20, NDUFA2, CAPN12, FCRL3, ILK, SLCO5A1, TEX47, DTX2, SSC5D, DCHS2, PPIP5K1, CXorf66, HPS3, TREM2, NOS3, BCKDHA, FOXL1, LRRC30, CDYL, KDELR3, HLA-E, PLGRKT, TNFSF10, C5, REXO4, SMARCAD1, GABRB1, TINF2, SLMAP, ID2, SLC41A1, MLXIPL, LGALS9B, FIZ1, OAS1, PBDC1, PLEKHA1, FANCC, MSH4, C6orf132, SS18L2, CBLIF, VCX3B, NPIPB6, OR2T27, ACTB, BCL2L13, CLPSL1, RASGRP4, NFIL3, OR5A1, SALL2, LHX8, VCL, PPM1H, NDRG4, COASY, HSPB1, PNMA5, FAF2, LGALS13, ULK3, SMIM20, DEFB104B, INHA, RPUSD2, KIAA0319L, MITD1, SLC25A39, C15orf61, SPARC, PFN1, PHF12, GKAP1, SPINK1, C3orf38, ID3, POMC, PRSS58, CTNND2, ADAMTS8, ST3GAL2, TRERF1, ZNF585B, RNF19A, TPM2, FAM76A, PIAS1, ZNF570, VPS52, IFI16, MON1A, CACNG5, FN3K, NPTN, MGAT4B, CACNB2, TRIP12, PCDHA8, MPP7, OR5D16, TCEAL5, MST1, RAD54L2, DIRAS3, NTAN1, MIGA1, TNNI3, MEST, POC5, KRTAP19-4, RPL24, PAFAH1B3, MYL12B, DDC, MDH2, TMEM258, NDFIP2, PROKR2, RPL5, CDY1, HOXD3, ATG2A, NR2E1, ZFAND4, GET3, COX6A1, CLK2, NDUFA11, ELMO2, OR2B11, ANK3, DDX39B, PAK1IP1, TAS2R31, CXCL1, MGAT4A, CYP26A1, PDLIM1, HSF4, C4orf51, C11orf68, OR9G4, LGALS2, SLC35F1, FOXB2, MSLN, KIAA0753, CHMP4A, GSDMA, KBTBD6, CCDC27, GSG1, ANKRD46, CCDC15, OTC, TNNT3, GK2, ASMT, DAZAP1, KRTAP13-1, S100A12, APLP2, DNAAF3, GGPS1, LMOD1, SHFL, IRX3, KAT6B, SURF2, OR10K1, MFGE8, MIF4GD, MIX23, DCXR, POLR1H, GBX1, OR13C4, CILK1, SORBS3, IL4R, SPP1, CYB5D2, P4HB, OR2A2, CCDC97, CLEC4M, RNF222, SYCP3, ELOF1, NPY5R, STK38, SPESP1, CDKL5, PROCR, TSGA10, RYR3, MRPL10, COMMD6, NDUFAF7, CES5A, POLR3H, RTL5, ANXA5, GRXCR1, USP17L10, SINHCAF, OR56B4, ACTL6A, CC2D1A, GRTP1, MIPOL1, PSG11, FGF19, CSN1S1, ATP5MF, EDEM2, BLNK, PSRC1, SMAD7, CHCHD5, FAM86B1, SIRAL1, PRR36, EPM2AIP1, RSRC2, KCNA4, HSPG2, PABPC1, CREB3L2, ASCL3, VDAC2, IK, DDX54, YPEL3, WAC, HHIPL2, LILRB4, PPP4R2, POM121, GGA3, DDX50, LARS2, RGS12, COQ8A, DMGDH, ZNF763, MOCS3, SENP8, TCL1A, ARFGAP3, ADRM1, PVALB, XRCC3, CTRB2, SLC5A9, FOXD4, PRKD3, SNRPD1, FAM47A, PLIN1, POU4F3, LRP1, KIAA2013, TRAF4, ZDBF2, SAMD9, HES1, COPS7B, SCFD2, ANKRD17, DCLRE1B, ALG12, PRIMPOL, BDNF, MEPE, RHBDF2, ABHD17A, SGMS2, DES, MUCL1, CIP2A, FANCD2, DEFB124, HDAC11, CHRD, RPN2, ACAA1, KMT2B, EMC9, KRTAP9-8, PINK1, MFAP2, NDUFS2, ABL1, CCDC158, SGCZ, KRTCAP3, FBXL12, S100A11, PRDX4, ELP6, TYR, IFNA7, TOGARAM1, GSTM2, IL17RD, HOGA1, PID1, GCNT2, SMR3A, POTED, TOB2, OPHN1, PIF1, NEO1, PRP4K, LRRC71, ADGRB3, MDK, LRBA, S100A8, A2M, MIA3, PIGQ, GPLD1, TMEM169, DIXDC1, RASGRP2, SNRPG, XPR1, KRT14, ADGRF4, NOP53, H4C11, BRD2, NDNF, CTDNEP1, HSPBP1, SYVN1, SHMT2, EGR1, PFDN5, ZNF775, ASIC3, CXCR1, HEYL, FXYD3, SLC6A6, CASP9, HCK, HERPUD1, ATG10, NUTM1, SLC6A9, SAMD3, KTN1, SRA1, NCAPG, MRGPRX2, TOB1, CNR1, CD99, PWWP2A, ARPC3, GTPBP4, HBA2, KLKB1, ZNF282, SEPTIN9, PNO1, RPS4Y1, KIF18B, NEDD4L, TRIM64C, ZNF783, VPS4B, OR52L1, ANXA1, NKD2, COX6B1, RACGAP1, CPLX3, ARHGEF18, TEDC1, OR52N4, KCNC4, CD276, SCRN1, SLC7A10, UBN2, DCP1B, LRRC51, ACLY, DARS2, CSTPP1, FDFT1, NDUFV1, PUS3, PCDHGB6, PSME1, TAS1R1, ULBP2, ALDH9A1, AVL9, RAB11FIP5, CHRNE, TNIP1, KLF4, RTL1, VMA22, ARID1A, ZIC2, SKA1, ITCH, SLC35G5, CADM4, FAM90A1, IHO1, LGALS7B, ADAMTS3, DNAJB14, SLC35B3, GPS2, TSEN34, EXOSC4, RAI2, CNPY4, COL9A2, SULF1, SSX1, SUGCT, CTTNBP2, ADGRE3, PGGT1B, NDUFAF1, TPSB2, COLEC11, PPP6R1, DPEP3, OR52N5, CYTH1, CCT5, GANAB, RSPH10B, OR10K2, NHLRC1, TTF2, PRY2, TF, TMEM200A, DCAKD, CBFA2T2, RNF167, ENPP1, CACNG4, TAS2R39, MPZL1, SEMA3D, PACC1, CRABP1, GRB2, USP6, SNX29, HNRNPDL, LRRC59, CSAG1, PKN2, BLM, OR2Y1, MYLK, NR0B2, SPRR2G, DIAPH1, MINDY4, EIF2A, SNRNP70, GRIK1, PSAT1, CLEC9A, AFG2B, DEFA1, PPRC1, MTG2, PNRC1, SLC18A1, ZNF491, OLA1, KIF16B, ANKS1A, OR2A1, ZC3HAV1L, DEFB4B, SLC22A7, SULT6B1, LCLAT1, AJUBA, NELFB, CYP2C18, MMUT, KRTAP9-1, KCNN2, DPPA5, KRT8, SLC18A2, HERC1, LIPN, NKIRAS1, TOLLIP, XRRA1, OGFOD3, ARID2, CPSF7, OR2A7, FCGR3B, DYSF, ARFGEF2, SLC20A1, VRK2, FRG2, B3GALT4, SERPINB2, DRD3, MICOS13, TROAP, AZI2, PTPN12, CCDC62, TRIM26, ENTPD2, IRF8, BLOC1S4, ZNF792, POMGNT2, KXD1, RFTN1, SLC23A3, SLC25A19, CHST14, FBXO44, HOXC13, ACTA2, IFNB1, PRMT8, CANT1, ZNF784, CPT2, SCARB2, PDCD6IP, ATF7, USP17L5, RHOU, CD81, CTCF, KRT71, MGLL, PGM1, FEM1A, ILF3, SSH3, OR2T34, CYLC2, EXOSC10, MARCHF2, RNPEP, ZNF143, FUS, WRNIP1, IRAK1, LCE3E, LIAT1, GOPC, OTUD3, OR4L1, CBX1, ACAN, RNF26, SNUPN, CYSRT1, EIF3CL, NSMCE2, CCR8, NEFM, ORM1, LACTB, CRTC2, KIF5A, NOC3L, IRGQ, PMP22, PIGT, ELANE, CCN6, OR51A4, PRODH, SAT2, ARID3B, SAAL1, DUSP11, FOXJ2, FGD4, PRPF8, PSMC5, TMSB4X, DCTN3, ESRP2, SLC10A6, FGG, SYNGR2, IL10RB, HPX, TEX26, CMTM2, HINT2, ARHGEF6, WDR77, HHLA1, NR6A1, LIM2, CSF1R, UBE2L3, MBD4, TAPBPL, AHSP, MGP, WDR3, DMRTA1, TSGA13, ZNF460, RYK, GABRG2, SPTBN1, KRT86, EED, TRIM32, CD226, HMGN5, OR2T4, VAV2, ATXN7, COL5A1, MSH2, CSE1L, OR1S2, B9D1, ARF3, COL5A3, CD63, PODNL1, RANBP1, P4HA2, TNFRSF11A, OAZ1, FNDC3B, SMN2, TREM1, HAND2, PHF1, COPS7A, ALDH3A2, CFAP157, SLC38A4, RTTN, NAIP, RAB10, ZNF501, TMEM106C, ADAM9, GLIPR1L2, KHDC1L, KRTAP10-4, C1orf56, ABHD3, NIPAL3, TRPV2, USP5, ARHGDIA, FOLR2, CCDC171, TMEM176B, TMEM267, ABCA12, PRPH2, BMPR1A, PGS1, CCDC60, PCDHA12, SERPINE3, SLC35H1, OR5K4, ILKAP, RNF133, GGA2, SRRM1, KLRC1, FCGR2A, FZD10, GAL3ST1, ATRX, CD2BP2, SHBG, IFNL1, DOK4, PAQR3, VCX, VPS36, JMY, KRTAP4-2, TUBA8, UTP3, ACTG2, KRT25, ZEB1, CNNM4, MCF2, ZFP90, TLE5, TMPRSS6, INMT, XAGE5, NLGN1, C2orf42, MTAP, ACBD6, NINL, ZNF683, PSMC1, SYT15, FAM221A, KRTAP12-3, ZNF385A, DDX17, CDCA2, NXPE4, AP2M1, POFUT1, ST6GAL1, MC1R, B4GALT6, HLF, BBS9, H2BC5, DNAH8, PBRM1, SLC28A2, CLDN17, KCNJ8, STRIP2, DRC7, DGKZ, RNF130, CHRM1, ZNF444, ZNF362, PCDHGB2, NOTUM, CST1, TRIM69, NLGN4Y, NTMT2, CD300E, SH2D5, ABCB11, PCP4, FERD3L, ACCS, ABCB7, FBXO39, EPHX4, EPS8L3, PRKACG, CD74, SCN2A, RELT, OR6C74, PIK3CD, TSR1, TNFRSF18, MAPKAPK3, IFT43, MYH9, HTR1E, SUSD5, TSC1, SPDYE1, PLOD1, PDGFRB, LRRC3B, NPIPA7, TRAF7, DAO, GLT8D2, PQBP1, UNC5B, XYLB, CAPNS1, UNC45A, TLL1, BCL6, SCNN1A, NHEJ1, BMX, CPAP, PTAFR, NPIPA5, KIF2C, PGA5, RFC5, ARHGAP42, LDHD, CIROZ, OSTC, CFP, LTAP1, C4B, MARVELD2, CCDC6, CDK10, PHACTR2, MCOLN1, VCF1, FNIP2, UGT2B17, COG7, TCF7L1, ZNF837, SLA2, CFAP263, NUP214, USP18, PPP3CA, OR10A5, ICMT, AFG1L, RPS23, AMY2B, TIAM2, TMEM50A, CBR1, NHSL3, CHRM4, N4BP2L2, VANGL2, NDE1, TRIM24, SERAC1, MARCHF9, FAM133B, ERMN, HLA-DQB1, PRKCSH, FBXW5, ARPP21, QTRT2, GATAD2A, USP21, NMRK2, CLCA1, RPL7L1, COG1, COA3, SLC61A1, CFAP20, NEXMIF, DMC1, TRAPPC1, SLC9A4, SIRPB1, WARS1, AKNAD1, RAB4B, SAXO5, RAD54L, ABCG5, IL15, DPRX, KCNK5, CYTIP, GNPAT, H2AX, KRTAP10-2, AHDC1, SCML2, AREL1, MAGEB2, SALL1, EZH1, TGIF2LX, TNFSF14, FBP2, TBCCD1, OXCT2, PCDH8, HOXA1, OR6C2, IARS2, SIPA1L3, RPGR, UROD, KRTCAP2, PGAM1, GZF1, PABIR3, PPL, MS4A10, USP17L2, GMPR2, IFITM3, MED18, RRP36, CENPT, ARHGAP15, COPG1, MARVELD1, TCHH, MAN2A2, RBM25, SLC2A11, HNRNPF, PCDHA13, CCNI, TPSAB1, KHNYN, OR6B2, PPARD, RNF20, KIF22, PSKH2, CNR2, COX4I2, NLGN3, MYL9, CNNM2, NRIP3, SVIL, OR1L3, LDLRAD3, APOBEC3D, NONO, TCEAL1, HLA-B, GPR101, CCDC42, DOCK5, CBX4, TAS2R1, GCNT3, C7, OR52A5, SDR9C7, UPK3B, BTRC, CFAP20DC, MUC6, FASN, CPN1, SEMG1, SON, ACSM6, ZHX2, GTSE1, PNMA1, HSPA8, CFAP52, ORM2, ICAM4, FARSB, SPEF1, CCKBR, COL1A1, VIRMA, BTN2A2, PPP1R9B, MUC20, PLA2G1B, QARS1, ATCAY, SPATA31D1, QRICH1, SPATA31A6, PKD1L1, GSTM3, TMEM141, FNDC5, ANKH, ELOA2, PRDX5, DND1, PRG3, OR13F1, PLAAT4, ADAM2, OR4A5, PHRF1, ANKRD26, THEMIS2, PLCXD2, KHDRBS2, OR10H3, AADAC, EEF1D, GDF1, ECD, ZNF107, POLR3B, NHSL2, NIM1K, WBP2, RAB5IF, SLC22A2, RCOR3, KRABD4, PRDM9, CXXC5, ATF4, ISCA1, TLR6, DHRS7B, OR52N2, OR51B4, SLC9B2, PAX3, RPS6, OPN3, FOXG1, SCAF4, CTAG2, ZNF440, AQP1, TNS1, IFI27L2, OR2D2, FCGR1A, LAG3, OR2G2, MTSS2, RDH14, PHB2, MCL1, CD33, PRB1, KLHL40, ZKSCAN8, CATSPERB, TGIF1, PSMG4, DIAPH3, LDAF1, GHRH, PLA1A, MRPS31, KRT12, ARSI, KEL, MEIS2, AKT1, MTOR, ZNF789, GDF6, PRSS38, PSTPIP1, ZFPL1, MTIF2, OST4, PDZD9, ATP6V0C, PRR16, DUSP22, GGN, FA2H, MAP4K3, KRTAP9-9, SBSN, JAML, KIF9, PEX5, NAT14, AQP9, INTU, NUDT2, ABCB8, NAP1L5, CLDN10, NOP9, OR2G3, FLYWCH2, LIMS1, YARS1, ALAS2, ZNF564, CDC20, CDA, ADGRG3, ARHGEF2, CYB5R1, CRYBB2, MAX, AMT, SPATA18, SUOX, BMP15, TMEM86B, KIAA1328, KCNK7, SCN10A, DIS3L2, CISH, RNGTT, TUBB2A, CEBPZOS, ZFAND2B, SYNC, SOHLH2, SYPL1, ETV4, PRB4, DRC12, FLG2, KRT13, KRTAP10-8, PLAA, FAM47C, TIMP3, METTL13, PDCD2L, KRTAP1-3, CCDC47, GATM, OR1L1, ADAMTSL4, ZIK1, EYA1, POMGNT1, CT47B1, PTCHD3, CSRP3, GTF3C6, RRBP1, MAP7D3, BTNL8, SPMIP4, ZNF827, SRI, SCAF1, NBN, AFTPH, OSBPL1A, NPY, BLTP1, TM9SF4, HBM, SREK1, ITGB4, KANSL1, VCAN, DNAI7, CD80, HLA-DOB, GSPT1, CAMK2B, EPB41L1, ANAPC7, WFDC3, TAGLN, SPATA32, COIL, FAM193B, ZNF250, HMHB1, RUNDC1, FLNA, THUMPD1, PRSS48, YDJC, BNIP2, NDUFAF8, EXT2, MSX2, G6PC3, ATN1, ZBTB2, OR1L8, ACTR2, PWWP2B, MXRA8, AAR2, EPHA3, TCERG1, C1QTNF9, OR10G9, TMSB10, WDR72, GRIN2C, CLN6, PA2G4, CLEC18A, SERPINA5, SPAG11A, GPR35, TLR1, CD8B, MFSD2B, LURAP1, CYP11B1, ZNF579, SLC26A4, EFEMP1, L1TD1, YWHAE, PLEKHB2, HTR1D, TMEM45A, FAM168B, WFDC5, SPATA31G1, SSH2, GPBP1L1, ZNF513, GAMT, C8A, TPX2, ZFHX2, PCDHA6, BRD7, EGFR, RENBP, ATP23, POLR1A, ERCC5, NFKBIA, LRRC18, KRTAP4-8, SFXN1, ARHGAP10, DKK1, HLA-DQB2, ADGRE1, DVL2, RPS14, FAM162B, KLK14, PCDHGA9, CD247, MRAP, PRRT1, COL2A1, GORASP2, ARRDC5, CSF2RB, AGPAT1, RTN4R, CNOT4, RASA4B, ARPC1A, PTBP1, OR52M1, CALD1, CAGE1, DLL1, THPO, DENND4A, OR4C3, OCIAD1, HOMER2, AIMP2, ADAMTSL3, MCMBP, PLAC8, IFNA17, WFDC9, ANP32B, IL31, ADAMTS10, NAB1, POTEG, ZMAT5, DYNLL1, GARIN5A, LRRC75B, ZBTB16, COX8C, IMPG1, DOCK1, COL28A1, TLE3, LSM12, DECR1, CD19, RPA2, LCT, CLMP, RBM24, OR5M11, KLRD1, CLCN1, CCN2, RPS18, UFD1, RDH5, ENPP3, IQCF3, NFKBIZ, PTPN13, PNISR, GGCT, CDYL2, SCNN1G, TUBB2B, MRTFA, FGF6, JPH2, OR10G7, WASF1, CASC3, GPR183, PACSIN3, IFT27, DDB2, FIS1, PLD2, NAP1L4, SSR4, RRAS2, P3H4, CANX, PSMF1, CD300LB, NUP98, PCSK6, P2RY10, DMRT2, ARSB, NCF1, HSD17B4, BAG4, ZNF583, CNN1, TDRD9, FOXK1, KLK2, FLNB, C8B, CCDC159, PDE11A, RGL4, MAP4K4, THRB, IFNAR2, MLYCD, SLC22A24, HSPD1, PCSK1, NAP1L2, ATP5F1B, OR6N1, FARS2, GZMH, MROH2A, CSPP1, AMIGO1, TMTC2, ABT1, EDN3, CST4, VIPR2, SGPP1, CNTNAP5, NDUFAF4, LAMA1, MUS81, MMEL1, CSDE1, BORCS6, NPM2, PABPC5, PLP2, PRKAG3, VPS51, H2BC12, MAJIN, HCLS1, CCDC184, CES2, TRIM21, RHOA, THRA, GDI1, COLQ, CABCOCO1, NR2F2, FYCO1, BCKDHB, RAB28, SPECC1L, IGFBP6, BEX3, HNRNPU, HSPA5, HROB, SPEG, VCF2, AGAP6, MTF1, PPP1R12A, ERRFI1, NCDN, OR2T29, CCDC82, GTF2E1, OR4D6, SPATA16, GDPD1, BATF3, CEP68, BTN3A2, CTHRC1, RASIP1, ZSCAN5A, DYNC1LI2, EVPL, SAMD4B, MUC7, FAM86B2, SAFB, OR5M8, TMEM123, SFPQ, POLR2A, OR4C11, AZGP1, KRT15, RBIS, GNAI2, ISG20L2, TERT, VIM, AK1, DYM, ATAD3B, SPANXN3, MACO1, PCSK4, CEL, NPPA, TSNARE1, RAB7A, CTSG, ZNF256, RDH12, CREB5, APLNR, PNMA3, AP2A1, JADE1, AOC2, ZNF44, SLC52A1, SPRY2, FSCN3, AFF1, MAGEC2, FOXN4, OR6T1, ITIH5, BRD4, CDK12, FAM76B, WNT8A, SETD2, OR51E1, RRM2B, ZNF470, HLA-C, NDUFV3, DZIP3, MRPL2, USP53, FOXF1, TDRD1, POLR3GL, ARHGAP4, PTGER1, ARL6IP1, NDN, TGIF2LY, PLSCR5, NPHP1, ECH1, MEGF11, ATP13A1, ZNF442, ANKRD24, KRT16, ZBTB26, DHRS13, TAF5L, KLF11, BGN, SMTNL1, PCYOX1L, PVR, PSMC3, ATXN10, ILF2, TMED6, FOXD4L1, ATP2B2, EHMT1, TMEM253, PITRM1, ARHGAP6, IBTK, ARMS2, ABCC2, RPLP1, LCE1A, POLR1G, DPEP2, TAS1R2, LTB4R2, FAM228B, H1-1, IL12RB2, AP1S3, GYPC, CRYAA, OR2M4, CCL26, LGI1, MRPS11, FURIN, TNP2, KCNA1, APP, SPAG17, CGRRF1, TSHZ3, CDKN2A, UCHL1, GTF3C2, SVEP1, BICC1, TAB2, AQP4, ZNF358, CHAF1A, NCR2, TPP1, TES, PLA2G15
Column: oncotarget-12-1457-s002.xlsx-ST1A-Unnamed_1

Genes (1079): COL14A1, ELAVL2, GPT, CBLC, IQCF1, EDNRB, FOS, SULT2B1, RALGDS, TINAG, IL7R, CD2, CPVL, COL2A1, ZNF878, GATA5, GRAP2, CAV1, ZDHHC11, CD80, SYN3, SLC9C1, CLIC4, SELP, NLRC5, PTGDR, PAPSS2, PABPC1L2A, HDDC3, ANKRD35, LRP2, CD14, SLFN11, B4GALNT4, PPP1R3C, IFI6, CD3E, F10, TAS2R19, IRF8, CCR7, TZMP1, ETV1, ZAP70, ST7, FHL3, ATG4C, CUL2, LRRC24, SLC6A12, TPSB2, CDH3, APBB1IP, TLE4, PIGB, MAPRE2, CD7, STAB2, DRD5, INSYN2B, SIX2, PPARGC1A, NXF3, HERPUD1, HSD17B14, UCHL1, SAMD13, TRIM6-TRIM34, CCR5, SFTPA2, HLF, CPA3, TMEM71, TMEM158, TRIM51, LDAH, MOXD1, SERPINF1, LTB, BTNL8, GRM2, HOPX, BBLN, OMD, DPP4, NETO1, CRISP2, OR51M1, MUC13, MS4A1, AQP7, ANG, ZNF300, CALM1, FOXF2, APOB, ABT1, HOXB9, KCNA4, CADPS, THBD, IRF4, BST2, NLRP4, SERPING1, AIM2, ULBP2, SLC2A14, CISH, TRDN, SERPINE2, TMEM200C, GOLGA8G, DIPK2A, RGL1, HLA-DRB1, CYTIP, LAMB1, FOXL2, RAB3IL1, ADORA2A, MCM6, IFI16, KLK14, PKDREJ, FLRT2, CLEC18A, OR7C1, CDHR2, KCTD12, TENT5C, CD74, SOX5, PEBP4, STAT1, ATP2B4, RAC3, STK32B, GTF2A1L, MASP1, ANXA6, FXYD6, KLHL34, NOD2, LRRC55, EEF1A2, FAM194C, THYN1, GRM1, MPP2, NID2, ALDH2, UPK3A, SLC15A3, TCERG1L, PSRC1, CCN3, WDR88, LRRC14, MGST1, LMO2, TEX22, ENTREP2, TRIM9, SIM1, SEC16B, LARS2, HROB, CD8A, TGFB1I1, CTSK, CD200R1, MNX1, NRP2, SLC1A3, SLC8A1, HLA-DRA, DNAH3, ADAMTS1, SLCO3A1, CKMT1B, GBP3, RSPO2, PIM1, PLD4, MEDAG, BTN3A3, NFATC2, PRAM1, VIM, PPP1R16A, RNF39, CD53, HLA-A, LAPTM5, EGR2, PTPN20, MMP13, SFTPA1, PABPC1L2B, HYCC1, FRMPD4, CLCA2, CDK2, SMIM3, PTN, EEIG2, PDGFRL, KNL1, WIPF1, MSLN, SYT3, WDFY4, EFEMP1, SLC17A4, PZP, ADHFE1, CYP4F12, GPATCH3, FNDC1, HP, NLRP1, NOTCH1, EMP3, PRIMA1, DYNC2I2, SLC22A16, GZMA, NR5A2, ACHE, PTPN22, EIF1B, HPS1, TRIM22, RNF122, DPPA2, ABAT, HOXD1, SYCP2L, MUCL3, MAP3K8, GREM1, ARHGAP15, DCK, CHST11, SPARCL1, SLC2A3, RNASE4, GSTM4, TAP1, GFOD1, GFI1, WASHC2A, TPST1, ZNF474, CTTNBP2, JCHAIN, DPYSL3, MERTK, ARHGAP39, SRRD, KLK4, RASL12, VSIG2, CARD16, ITM2C, KRT86, CD83, CSF2RB, LY6G5C, SLCO2B1, FCRL5, SEMG1, BCL11B, ATP6V0A4, ST8SIA2, SLC38A11, PCDHA3, S100A4, P2RX5, PSG8, C17orf58, SNAI3, EN2, TNFRSF13C, CSF3, MRGPRX4, BTG2, FLACC1, DGKG, PEX16, NAALADL1, SYDE1, CCL21, PSMB8, OXGR1, NR4A2, POMP, LAMB4, PAK1IP1, ADGRB3, LST1, TAP2, SQOR, CNTNAP3B, GPR149, ANKRD9, CYP24A1, KCNQ4, SSNA1, SIGLEC6, IRAG1, RLN1, PDE4A, NFASC, SFRP2, SYNDIG1, PLEC, SLC27A6, TFAP2B, IL2RB, FGL2, ARHGEF25, DACH2, BTN3A1, SLC26A7, AIF1L, KRT13, CYBRD1, COL13A1, TRIM60, PLAAT4, MYO3A, GTPBP8, C19orf38, HPR, GLI1, TBC1D26, CSMD2, DSCAML1, MEP1A, OR5C1, KCNC2, OVOL1, GALNT14, ABCC12, CYP19A1, FBXW12, HLA-F, SPATA31E1, DUSP10, HTATIP2, PCOLCE2, SELE, TENM2, XIRP2, SAMD9, SLC12A5, LYL1, CLEC18B, TNN, RMI2, PCED1B, NICOL1, GALNT17, PI16, SLC39A10, KYNU, VAX2, EPB41L3, CARTPT, COL6A6, CNTNAP5, ADAM19, CLDN6, PRB1, GATM, PDE5A, TMEM61, SNAI2, SLC27A3, GIMAP4, FAM107A, CA1, MAN1A1, IGLL5, ATE1, GPRIN3, SRMS, SLAMF8, NDUFA12, BPGM, HPGDS, POTEB2, PPP1R16B, SCARA3, ANKRD1, BMERB1, CCDC80, HSPA2, HAAO, MYL12A, CLIP4, PDE2A, CX3CR1, CHL1, MYRF, ADAMTSL1, CXXC4, CYP27A1, P3H2, TG, C1QTNF9B, NAT1, LRRC4C, GABRG1, COL4A4, DCN, CYP1B1, GPR176, RNASE1, ADCY8, DKK3, ZNF804A, TSPAN2, DPT, A2M, GRM8, GOLGA8F, BIN2, RNF112, MS4A15, SLIT3, ITPR2, APOD, RBM38, GASK1A, GABRR3, FOLR2, C1orf87, ABCA12, ADAM30, CLEC14A, PATE1, XKR4, LRRC7, OSBPL3, MRGPRF, GAP43, CPLX3, TMEM100, PAPPA2, HBA1, HECW1, AOC3, PSCA, SH2D1B, AQP3, ABCA6, ZIC2, FAM180A, RARRES2, ADAM28, VIT, WDSUB1, ENO2, PPIL1, ADIRF, HLA-DQA1, EDARADD, PID1, DIRAS2, PPP1R14A, PDIA2, GCG, MISP, SEMA3A, NAP1L5, FGF23, MED22, FYN, RIN3, FREM3, MGP, NT5E, NR6A1, SLIT2, LCK, HPCAL4, ARHGAP22, SDR42E1, MT1X, CES1, FZD8, VWA5B2, CPLX2, OPLAH, RAC2, ERMN, LDHB, TIPARP, SPOCK2, IFITM1, NCKAP1L, RPS6, SLC29A1, DSG4, PFKFB1, CEP15, FEV, GTSF1, HLA-B, TEDC2, MAP1A, AIF1, PSMB6, VAMP8, C2orf72, PLEKHN1, CTAGE15, LILRB2, CCDC61, FOXJ1, SLC22A1, RASSF2, CDC42EP5, PRDM1, OR2A4, C1S, PLG, SP140, ZUP1, PDCD10, EPB41L4B, MYO18B, OPN4, PRAME, TTC38, ITIH6, UBD, ISLR, TPSAB1, BNC1, COMMD5, NTNG2, PDZRN4, NPFF, SP5, CYGB, STARD3NL, UBE2L6, UNC5A, ZNF521, AGAP2, ANPEP, IP6K3, CNTN5, LMO3, PAX9, ZFPM2, NLGN1, PXK, GSTM5, NPR3, SAMSN1, UMODL1, MLKL, TRAT1, SKAP1, SMAP2, GDF6, KLHDC7B, SPAAR, ZNF589, MRPL24, AXDND1, SLC47A2, PCNA, SLC18B1, MMRN1, RPL8, SOD3, ICOS, CAVIN2, UGT2A3, S100A10, NRROS, MTCH2, UGT2B7, RPS26, SULT1C3, SPATA31F1, AKAP7, MAP4K1, KL, IGFBP5, STXBP6, GRB14, PCSK5, GSTT2B, DEPP1, IGFBP6, B4GALNT1, ZFP36, COL4A3, GBP2, ACAD8, ALDH4A1, HINT2, LRRC31, TAGAP, ITM2A, NEO1, SDHB, PDGFD, TSBP1, CXCR4, ACTA2, GNG11, HLA-DQB1, RIMBP2, ETV5, TAS2R31, SEMA3D, IKZF1, SLC17A8, NPAS4, RP1, ADAMTS20, MAMDC4, PLA2G4C, ST6GALNAC1, PRKAR2B, SCN7A, NINJ1, OR2C3, ARHGAP24, INPP1, GABBR2, HTRA3, ADAMTS3, MPEG1, ZDHHC12, CD69, GAL3ST2, AMH, NIBAN2, MYT1, RASAL3, HSD11B1, HELLS, CCL2, C7, CLDN5, PSG6, FILIP1L, PLPPR1, PSMG1, IL2RG, NTF3, RHOD, SULF1, IL18RAP, STAP1, HEPHL1, UNC5D, DAB2, CAPN14, THEMIS2, ACP3, OR1L1, CD79B, LEF1, CLEC9A, PLCL2, CRIP1, IRAG2, FKBP1B, OR2A2, GBP1, ESR1, PCDHB7, RNF166, ALKBH3, ECRG4, DDIT4, CST1, OLFML2B, CDH2, KCNH8, MSTN, FOXD4L5, RGS19, MGARP, TMT1B, PROM1, MYH1, GIMAP6, SLC36A1, ALOX15B, OR51E2, FBN3, ACADL, C1QB, SOX4, SNX31, MRPL17, MIP, TSPEAR, PDGFRA, ICAM2, EDIL3, COXFA4L3, POMGNT2, TRIM67, CLIC5, TMEM200A, CPLX1, FAM135B, TCEAL7, MYOC, CASP7, DERA, UBQLN3, HLA-E, PANX1, LGALS3BP, RCAN3, FBLN5, POTED, SLITRK5, TLR3, RFX6, DOK1, CXCL10, DLGAP3, EPSTI1, NPNT, ICAM1, LSM1, PARP15, TRAF3IP3, OR52N4, FAM149A, LRRK1, PAH, PHF7, MEOX2, NEDD4, PDE1B, FMO4, NTRK3, MFNG, VWA5A, OR6F1, WNT2, ABI3, SLC22A3, GRIN3A, CDC25B, SRPX, TMEFF2, DPYSL2, RWDD1, TULP2, CTLA4, DOCK2, CD6, PARVG, C2CD4B, IL1RN, AQP2, PTRH1, TMEM62, MIPEP, RAB19, GNG2, GADD45B, HEPACAM2, GLDC, CD86, PCDH17, GSTM1, JAZF1, B3GNT8, TIMP3, PER1, IRF9, CXCL12, ANKRD34B, FXYD1, GRIK3, MPZ, SLCO5A1, RPL35, SLC6A6, TNXB, LGI1, PCDHB8, KCNIP1, NAALAD2, RGS16, CTNNAL1, SRGN, TOPAZ1, PMFBP1, CST7, SLC25A48, SH3GLB2, BST1, SIX3, GIMAP7, CRYBB2, IL18R1, ZSCAN5B, HAPLN3, HBB, CARD11, CLEC3B, OPCML, NKAIN1, THEMIS, SEMG2, RBMS3, POU4F1, ALDH3B2, SSC5D, FUOM, CD4, ANK2, CAVIN3, SLC66A3, OR51S1, CHCHD10, TMEM255A, NKX3-1, ADAMTS18, SMIM10, TLR1, MC5R, PPIC, ADAMTS8, MEF2C, CD19, KRT14, KCNA3, IER2, RAMP2, ADAM7, CRISP3, FCN2, CLMP, INSM1, HELB, SERPINB13, IFITM3, FRMPD1, EGR1, LHX9, DLX3, NID1, GIMAP5, IGSF21, MGAM, PLP1, CXCL2, ADGRE5, RNF25, EMX2, ZIC5, ASB5, KCNJ16, SLC39A4, HMCN1, FOSB, BMPER, DMRT1, OR56B1, CST6, BATF2, GOLGA7, CD177, APLP1, SSC4D, TMEM132C, PAX8, SUPT3H, GIMAP8, ENTPD2, CPXM1, MAIP1, KLHDC8A, CD163, CSNK1A1L, TYROBP, TENM3, MEOX1, ETS1, FOXL1, PAQR3, KCNU1, SLC61A1, ADCYAP1R1, CDKN2A, FSTL4, USH2A, PSG4, DSG1, TNFAIP3, CD247, MBLAC1, DUSP6, CPB1, ORM2, CSF1R, ACRV1, EMP1, HCLS1, NDUFB3, AZGP1, PPP3R2, TGM4, GLA, PTGER2, TCN2, CCDC169, TFF3, NPTX1, GDF1, LYN, GPSM1, CYP2U1, ISL1, APOBEC3C, SOCS3, OR52N1, SLC9A3, PCDH10, H4C8, RAB31, BCAS1, ADGRL3, ADH1C, CHRNE, KBTBD8, NXPE1, FGA, BOD1L2, OR13D1, VAX1, TEF, NDUFB6, SGCA, FLVCR2, CACNG4, GRK5, SMIM29, PRKG1, CLEC4A, SPARC, SECTM1, WNT10B, CELF2, PATE3, NLRP6, HLA-G, ZC3HC1, PCDH15, CD48, MAPK8IP2, TLDC2, NPDC1, TAS2R43, KLF2, CD79A, ITK, POU4F2, CXCL9, OGT, GCNT2, PCOLCE, TMPRSS11F, FBXL6, FYB1, KLHL32, SMPDL3A, MX1, PURG, GSTT2, DNAJC15, KCTD17, VCAM1, ING2, PSG1, PMAIP1, PLEK2, GJC3, NCAPD3, AWAT1, HR, DCHS1, LAMC3, OTOF, FOXI1, MITF, NWD2, NAPRT, OAS1, ATF3, CCDC85A, PMP22, DNAH8, PM20D1, GNA15, TRIM21, LACTB, RCAN2, RGS1, CCK, AOAH, ELOVL2, LAG3, SCN4B, SAMHD1, MRPL54, RASIP1, SGPP1, TM6SF1, CH25H, TAS2R50, KIFC2, TMEM35B, TMEM196, KCNT2, VGLL3, PPP1R1A, PCDHA10, CD180, S1PR1, THBS4, ITGB2, RASAL2, PARP10, CFH, RHOB, GPR3, DEFB1, IFIT2, SLC16A14, MDGA2, CPQ, ITGA4, LGALS1, GPSM3, LPAR3, NXPE4, USP6, CES5A, PSG9, OIP5, OR52E4, ECM1, GPX7, LCT, F7, JAM3, LSM7, TMEM139, SYT4, SEMA6B, SPZ1, ACAA2, BMX, C3, TNFSF13B, PRR15, CACNA1E, TTC4, WNK2
Column: oncotarget-12-1457-s003.xlsx-ST2A-Unnamed_1

Paper: PMC8310667 (part 2 of 2)
